Source: Rummagene, which extracts columns of genes from supplementary tables. Genes are given as human symbols even where the study used another organism, and not in the table's order.

Genes (38): ANKRD1, ARC, BAG3, BRF2, BRSK2, CCDC85C, CTSD, DNAJB1, DNAJB4, FRMD3, GABARAPL1, GCLM, GDF2, GPX3, HCN1, HRG, HSP90AA1, HSPA2, HSPA8, HSPB1, HSPH1, IGFBP3, MAP1A, MAP1B, MAP1LC3B, OSGIN1, PGK2, RASD1, RELN, RGS1, SERPINH1, SLC7A11, SOX1, SQSTM1, TUBB3, TUBB4A, UBC, ZFAND2A
Column: ppat.1008105.s012.xlsx-Deregulated_Genes-RNA-Seq_Analyses
Caption: genes that are deregulated in LCLs upon MG132 treatment (Fig 3E and 3F and **S1 Table**)  RNA-Seq and Gene Ontology term analyses of DMSO and MG132 treated LCLs.~10 x 106 LCL#1 and LCL#89 either left untreated or treated with 1 μM MG132 for 12 h, were subjected to RNA-Seq followed by Gene Ontology (GO)-Term Enrichment analyses as described in the “Materials and Methods” section.(XLSX)  Click here for additional data file

Genes (157): ACTB, ADAM8, ADGRG5, AGRN, ANLN, ARHGDIB, ATP2A3, AURKB, B4GALT2, BIRC5, BUB1B, CASP2, CCND2, CCNF, CD22, CDCA5, CDK1, CDKN2C, CIT, CNTNAP1, CORO1A, CYBA, CYS1, DENND2D, DHFR, DTL, DUT, E2F1, E2F2, E2F7, E2F8, EID1, ENC1, ERCC6L, ESPL1, FAM111B, FANCI, FBXO5, FCMR, FCRL5, FDXR, FEN1, FGR, FLOT2, FOXM1, GCSAM, GSDME, GTSE1, H1-3, H1-4, H1-5, H2AC11, H2AC12, H2AC14, H2AC16, H2AC21, H2AC8, H2BC17, H2BC9, H3C14, H3C3, H4C1, H4C11, H4C3, H4C4, H4C5, H4C8, H4C9, HAUS5, HJURP, HK2, HMGB1, HROB, IKZF1, IL16, IL4I1, IQGAP3, IRF8, ISG15, ITGB2, ITGB7, ITM2A, JCHAIN, KIF11, KIF22, KIF2C, KIF4A, KIFC1, LAMP3, LIG1, LMNB1, LMO7, LSP1, LY6E, MAGEF1, MCM10, MCM2, MCM3, MCM7, MIF4GD, MKI67, MSH2, MTHFD1, MYBL2, NUP210, PAQR8, PAX5, PCNA, PFN1, PHF19, POLD1, PPP1R16B, PRC1, PSMB9, PTPN6, PTPRCAP, RAD51C, RAD54L, RCSD1, RGS16, SASH3, SDC1, SEMA7A, SH3BP1, SHMT1, SLAMF6, SLC29A1, SMS, SNX22, SPIB, SYNPO, TCF19, TFDP1, TICRR, TIMELESS, TMC8, TNFRSF10C, TOP2A, TRAF3IP3, TRAF4, TRAPPC6A, TROAP, TSTD1, TTF2, TTLL12, TTYH3, TUBB, TUBG1, TYMS, UHRF1, USP18, VAV1, VWCE, WDR54, WDR76, WFDC2, ZWINT
Column: ppat.1008105.s012.xlsx-Deregulated_Genes-Unnamed_6

Genes (191): ACTB, ADAM8, ADGRG5, AGRN, ANKRD1, ANLN, ARC, ARHGDIB, ATP2A3, AURKB, B4GALNT1, B4GALT2, BAG3, BIRC5, BUB1B, CASP2, CCND2, CCNF, CD22, CDCA5, CDK1, CDKN2C, CEP170B, CIT, CNTNAP1, CORO1A, CTSD, CYBA, CYS1, DENND2D, DHFR, DNAJB1, DNAJB4, DTL, DUT, E2F1, E2F2, E2F7, E2F8, EID1, ENC1, ERCC6L, ESPL1, FAM111B, FAM219A, FANCI, FBXO5, FCMR, FCRL5, FDXR, FEN1, FGR, FLOT2, FOXM1, GABARAPL1, GCLM, GCSAM, GDF2, GPX3, GSDME, GTSE1, H1-3, H1-4, H1-5, H2AC11, H2AC12, H2AC14, H2AC16, H2AC21, H2AC8, H2BC17, H2BC9, H3C14, H3C3, H4C1, H4C11, H4C3, H4C4, H4C5, H4C8, H4C9, HAUS5, HCN1, HJURP, HK2, HMGB1, HRG, HROB, HSP90AA1, HSPA2, HSPA8, HSPB1, HSPH1, IGFBP3, IKZF1, IL16, IL4I1, IQGAP3, IRF8, ISG15, ITGB2, ITGB7, ITM2A, JCHAIN, KIF11, KIF22, KIF2C, KIF4A, KIFC1, LAMP3, LIG1, LMNB1, LMO7, LSP1, LY6E, MAGEF1, MAP1A, MAP1B, MAP1LC3B, MCM10, MCM2, MCM3, MCM7, MIF4GD, MKI67, MSH2, MTHFD1, MYBL2, NUP210, OSGIN1, PAQR8, PAX5, PCNA, PFN1, PHF19, POLD1, PPP1R16B, PRC1, PSMB9, PTPN6, PTPRCAP, RAD51C, RAD54L, RASD1, RCSD1, RELN, RGS16, SASH3, SDC1, SEMA7A, SH3BP1, SHMT1, SLAMF6, SLC29A1, SLC7A11, SMS, SNX22, SOX1, SPIB, SQSTM1, SYNPO, TCF19, TFDP1, TICRR, TIMELESS, TMC8, TNFRSF10C, TOP2A, TRAF3IP3, TRAF4, TRAPPC6A, TROAP, TSTD1, TTF2, TTLL12, TTYH3, TUBB, TUBB3, TUBB4A, TUBG1, TYMS, UBC, UHRF1, USP18, VAV1, VWCE, WDR54, WDR76, WFDC2, ZFAND2A, ZWINT
Column: ppat.1008105.s012.xlsx-Deregulated_Genes-Unnamed_12

Paper: PMC7058366
